Paper: PMC8417068
Source: Rummagene, which extracts columns of genes from supplementary tables. Genes are given as human symbols even where the study used another organism, and not in the table's order.

Column: fphys-12-708435.nxml--Unnamed_1
Caption: CALM3 expression to scale the Ca2+ buffering capacity through the calmodulin 3 concentration [CMDN]. **Table A1**  Sex-based differences in ion channel subunit expression from non-diseased human ventriclesNaV1.5RatioCa2+ ATPase 4hERGMinKKir2.3NCX1Na+/K+ ATPase α1Na+/K+ ATPase α3KV1.5RYR2SERCA2CALM3
Genes (7): CALM3 SLC8A1 KCNE1 KCNA5 RYR2 KCNJ4 ATP2A2
